Paper: PMC5609563
Gene lists read by software from the paper's tables and supplementary files (Rummagene). Names were converted to human gene symbols, whatever the organism studied; row order is not kept.

Column: fimmu-08-01029.nxml--Unnamed_0
Caption: not well known to favor the development of GCs as fully reviewed in Table **1**  Implication of toll-like receptor (TLR) signaling pathways in germinal center (GC) development in miceTLR1TLR3TLR4TLR7TLR9
Genes (5): TLR1 TLR3 TLR4 TLR7 TLR9
